Paper: PMC11036613
Gene lists read by software from the paper's tables and supplementary files (Rummagene). Names were converted to human gene symbols, whatever the organism studied; row order is not kept.

Column: 12014_2024_9480_MOESM1_ESM.docx-0-MCC
Genes (15): CCL11 CCL3 CCL7 CSF1 CSF3 CXCL1 CXCL10 CXCL3 CXCL6 CXCL9 EGF HGF IL18 IL7 OSM

Column: 12014_2024_9480_MOESM1_ESM.docx-0-MNC
Genes (15): CCL11 CCL3 CCL7 CSF1 CSF3 CXCL1 CXCL10 CXCL3 CXCL9 EGF GZMB HGF IL18 IL7 TRAF2

Column: 12014_2024_9480_MOESM1_ESM.docx-0-Degree
Genes (15): CCL11 CCL3 CCL7 CD48 CSF1 CSF3 CXCL1 CXCL10 CXCL3 CXCL9 EGF GZMB HGF IL18 IL7

Column: 12014_2024_9480_MOESM1_ESM.docx-0-EPC
Genes (15): CCL11 CCL25 CCL3 CCL7 CSF1 CSF3 CXCL1 CXCL10 CXCL3 CXCL9 EGF GZMB HGF IL18 IL7

Column: 12014_2024_9480_MOESM1_ESM.docx-0-Closeness; 12014_2024_9480_MOESM1_ESM.docx-0-Radiality
Genes (15): CCL11 CCL3 CCL7 CSF1 CSF3 CXCL1 CXCL10 CXCL9 EGF GZMB HGF IL18 IL7 KLRD1 OSM

Column: 12014_2024_9480_MOESM1_ESM.docx-0-Stress
Genes (15): CCL3 CD48 CLEC7A CSF1 CTRC CXCL1 CXCL10 EGF FST GZMB HGF IL18 LAP3 PARP1 PLAUR

Column: 12014_2024_9480_MOESM1_ESM.docx-1-MCC; 12014_2024_9480_MOESM1_ESM.docx-1-MNC; 12014_2024_9480_MOESM1_ESM.docx-1-Degree; 12014_2024_9480_MOESM1_ESM.docx-1-EPC; 12014_2024_9480_MOESM1_ESM.docx-1-Closeness; and 1 more
Genes (10): ANGPT1 CXCL6 IL18R1 IL1B IL1RN IRAK4 MMP1 NCF2 TNF VEGFA

Column: 12014_2024_9480_MOESM1_ESM.docx-1-Stress
Genes (10): EGLN1 IL18R1 IL1B IL1RN IRAK4 MMP1 MVK PTPN6 TNF VEGFA

Column: 12014_2024_9480_MOESM1_ESM.docx-2-Proteins
Genes (10): CXCL6 EGLN1 IRAK4 MVK NCF2 PRDX5 PTPN6 REG4 SHMT1 SLC39A5
